Source: Rummagene, which extracts columns of genes from supplementary tables. Genes are given as human symbols even where the study used another organism, and not in the table's order.

Genes (6): SLC1A1, SLC1A2, SLC1A3, SLC1A6, SLC6A3, SLC6A4
Column: v1.xml-Table_3-Unnamed_0

Paper: PMC3254216
